Source: Rummagene, which extracts columns of genes from supplementary tables. Genes are given as human symbols even where the study used another organism, and not in the table's order.

Genes (21): AHCY ALDOA DDX39B FARSB HADHA HPRT1 HSP90AA1 PAICS PFN1 PGM1 PHB1 PPP1CA PRPS1 RAN RBBP4 RPA1 RPN1 RPN2 TRAP1 TUBB4B VPS35
Column: mmc1.pdf-1-GART

Genes (21): ASNS C1QBP C5 CBR1 COPA CTPS1 EEF1D HMGA2 LARS1 NDUFA9 NMNAT1 PA2G4 PCNA PGD PRDX2 PSMC4 PSMC5 SFXN1 SHMT2 UBA52 UQCRC2
Column: mmc1.pdf-2-HSPA4

Genes (21): AARS1 ALDH18A1 ARF4 ATP2A2 CYB5R3 EIF5A EIF6 ESD ETFA FSCN1 NARS1 OTUB1 PDHB PNP PPA1 PRMT5 PTGES3 SAE1 TUBB2A TUBB6 VTA1
Column: mmc1.pdf-3-ATIC

Genes (21): ADH5 AKR1B1 ANXA11 APEX1 CDK1 FEN1 GMPS GNB4 HACD3 HAT1 IDH1 IDH2 ILKAP MRI1 PRMT1 PSMC6 PYGL RNH1 RUVBL1 SLC25A3 WARS1
Column: mmc1.pdf-4-MTCH2

Genes (21): ACTN1 ACTR2 ADAR ARCN1 ATP1A1 DDB1 F2 IPO7 KARS1 MCM7 NAMPT P4HB PLS3 PSMD2 RBM39 SARS1 SLC1A5 SNRNP200 SRP68 TARS1 VARS1
Column: mmc1.pdf-5-ABCE1

Genes (20): ARF3 ATP5MF CBX3 COX7A2 DCD DPM1 EIF4H ENO3 FAIM H3C15 MGST3 MIF MYH9 POLR2H PRDX1 PSMD14 PTMA TUBAL3 YWHAB YWHAG
Column: mmc1.pdf-6-CAND1

Genes (21): ALDOC ATP5PO CAPZA1 CLIC1 EEF1B2 EXOSC3 GRSF1 GSTM3 IMPDH2 LDHAL6B MRPS18A MRPS31 NUDT5 PYCR2 RHOC SEC22B SMN1 SRM SRSF7 TOMM40 UQCRC1
Column: mmc1.pdf-7-RAB21

Genes (21): ADRM1 ADSS2 AP2M1 GLRX3 GRHPR LSM4 MDH1 MICOS13 PAFAH1B2 PAFAH1B3 PPP2CB PRDX3 PRDX6 PSMA6 PSMC3 RCN2 RRS1 STOML2 TMEM33 TRA2A TSFM
Column: mmc1.pdf-8-RFC2

Genes (21): ACOT7 CANX DDX19B GARS1 GTF2I HSDL1 LBR MRPL44 MT-CO2 PON1 PRPSAP1 PSMC2 PSMD12 PSMD3 PYGB SCRN1 SLC25A1 SLC25A13 UCHL5 WDR1 WDR77
Column: mmc1.pdf-9-GDI2

Genes (21): AP2B1 CDC73 CNDP2 CNNM4 CSK CTBP2 EIF2S1 EIF5 FLOT1 KPNA3 METAP1 PRKAR2A RBM15 RCC1 RFX5 RO60 RTCA SDHA SSRP1 USP39 VPS45
Column: mmc1.pdf-10-PSMC1

Genes (22): ADD1 ALDH1B1 CBS CSE1L DARS1 DLST ELP3 KEAP1 KIF5B MARS1 MCM4 MCM5 PRIM2 RBBP5 RIC8A SCFD1 SEC23A STT3A TRIP13 UBA2 USP14 XPNPEP1
Column: mmc1.pdf-11-JUP

Genes (21): ANXA6 AP1G1 AP2A1 ARHGAP17 COPB1 CP CS CUL4B DDX46 DIS3 GFPT2 HIBCH HYOU1 LRPPRC MSH2 NOC3L PDCD6IP PSMD1 SEC24C SLC3A2 UTP14A
Column: mmc1.pdf-12-ORC4

Genes (21): ALDH9A1 COPB2 DARS2 HK1 IPO4 KPNB1 LZTS3 MSH6 MYO1C NCAPG NDUFS1 NOC2L PFKP RAB11FIP4 SART3 SMC2 UBE2O USO1 XPNPEP3 XPO5 ZNF326
Column: mmc1.pdf-13-FLII

Paper: PMC10985028
